Gene lists read by software from the paper's tables and supplementary files (Rummagene). Names were converted to human gene symbols, whatever the organism studied; row order is not kept.

Genes (38): KDSR, KMT2E, RPLP0, COMMD10, CXCR4, RABIF, CCDC112, NAV1, NDUFB2, SLC26A3, IPO9, LIX1L, MEIS2, DTD1, WHAMM, HK2, AP3B2, DPM1, SLC2A1, CS, CNPY2, VPS4B, PNISR, HYCC2, CRYBA4, KCTD7, NUF2, ADGRB3, ORC2, ADCK2, RBM8A, ADNP, SCD, IMPDH2, RGS5, QRICH1, CBLL1, ABCA1
Column: mmc8.docx-0-Neighboring_protein_coding_gene

Genes (6): IGFLR1, KMT2B, IRF5, GJA10, DTD1, ATP6V1F
Column: mmc8.docx-1-Neighboring_protein_coding_gene

Paper: PMC12167476
